Source: Rummagene, which extracts columns of genes from supplementary tables. Genes are given as human symbols even where the study used another organism, and not in the table's order.

Genes (41): AURKA ARID1A BCR BRCA2 AXIN1 ASXL1 BRCA1 BCL6 ACVR1B AKT2 APCDD1 ATM AR BAP1 ARAF AURKB ALK BMPR1A BCL2L2 ABL1 ARID1B ABL2 BCOR BARD1 ARID2 AKT3 APC BACH1 AXL BCL2 ARFRP1 BLM ALOX12B PIK3CA BRAF BCL2A1 ATRX ATR BCORL1 BCL2L1 AKT1
Column: mmc1.docx-0-Supplementary_Table_S1_Genes_and_Pathways_explored_for_mutations_and_prognostic_effects_Genes_A_pathways_B_list_of_FoundationOne_-based_Test_T7_genes_C

Genes (42): CDH20 CDH2 PIK3CA CDK6 CD79A CDKN2C CD79B CHEK1 BRIP1 BRCA1 CHUK CDKN2B CCND3 CDK8 CDKN1A BRD4 CDH1 BTG1 CBFB CARD11 BTK CDK12 CASP8 CD274 CHEK2 CEBPA CCND2 CCNE1 BRCA2 CIC CDKN1B CREBBP CDK4 CRKL CBL CCND1 CRBN CHD4 CDKN2A CDH5 CDC73 CHD2
Column: mmc1.docx-0-Supplementary_Table_S1_Genes_and_Pathways_explored_for_mutations_and_prognostic_effects_Genes_A_pathways_B_list_of_FoundationOne_-based_Test_T7_genes_C_1

Genes (43): DICER1 ERBB4 CTCF DAXX ERRFI1 EP300 CTNNB1 EPHB4 FANCA CUL4A DDR1 ERBB3 EZH2 EPHB1 CUL3 ETV4 ERG CYP17A1 ABRAXAS1 EPHA7 CSF1R TENT5C ETV1 ESR1 DDR2 CRLF2 FANCE DOT1L ERCC4 CTNNA1 FANCD2 CUL4B DIS3 DNMT3A FANCC EPHA3 EPHA6 PIK3CA EPHA5 EGFR CYLD EPHB6 ERBB2
Column: mmc1.docx-0-Supplementary_Table_S1_Genes_and_Pathways_explored_for_mutations_and_prognostic_effects_Genes_A_pathways_B_list_of_FoundationOne_-based_Test_T7_genes_C_2; mmc1.docx-0-Supplementary_Table_S1_Genes_and_Pathways_explored_for_mutations_and_prognostic_effects_Genes_A_pathways_B_list_of_FoundationOne_-based_Test_T7_genes_C_3

Genes (43): FLT4 FGF19 FGF6 FLT1 FANCI FANCL FGFR4 FGF7 FGF23 FH FGF12 GATA6 FGF14 FAT1 FGFR2 GATA1 FOXL2 FANCM FGF3 FANCG FGFR3 FRS2 FUBP1 FAS FGF10 PIK3CA GALNT12 GATA2 GABRA6 FLCN ETV6 FBXW7 GATA4 FOXP1 FGF4 FLT3 EWSR1 GEN1 ETV5 FANCF FGFR1 GATA3 FAT3
Column: mmc1.docx-0-Supplementary_Table_S1_Genes_and_Pathways_explored_for_mutations_and_prognostic_effects_Genes_A_pathways_B_list_of_FoundationOne_-based_Test_T7_genes_C_4

Genes (41): JUN JAK1 JAK2 GRIN2A HRAS GNA11 INHBA HOXB13 IRF4 GLI1 IDH1 HSD3B1 IKZF1 ADGRA2 GREM1 GNAS FGFR1 HNF1A HLA-C H3-3A IGF1R IRS2 IDH2 IL7R IKBKE PIK3CA GNA13 HLA-A IRF2 FGFR3 GSK3B HSP90AA1 IGF2 GNAQ JAK3 IGF1 HLA-B HGF INSR INPP4B GRM3
Column: mmc1.docx-0-Supplementary_Table_S1_Genes_and_Pathways_explored_for_mutations_and_prognostic_effects_Genes_A_pathways_B_list_of_FoundationOne_-based_Test_T7_genes_C_5

Genes (39): MAP2K2 MED12 KDM5A KDM6A MAP2K1 LMO1 MDM4 KRAS MET MEN1 MITF PIK3CA LZTR1 LTK LYN MKNK1 LRP6 MAP2K4 KDR KLHL6 LRP1B MAGI2 MAP3K1 KEAP1 MLH1 MSH6 MKNK2 KEL MERTK MRE11 MDM2 MEF2B MPL MCL1 KMT2A KIT MSH2 KDM5C MAP3K13
Column: mmc1.docx-0-Supplementary_Table_S1_Genes_and_Pathways_explored_for_mutations_and_prognostic_effects_Genes_A_pathways_B_list_of_FoundationOne_-based_Test_T7_genes_C_6

Genes (40): NFE2L2 PBRM1 MYCN MUTYH NF1 NUP93 PDK1 NSD1 PARP3 NOTCH2 PAK3 PDGFRA NTRK2 NOTCH4 NUDT1 PALB2 NRAS NPM1 PDGFRB NTRK1 PARP2 PAK5 NF2 PRKN MYD88 NCOR1 PARP4 NOTCH1 MTOR NFKBIA PARP1 MYB NOTCH3 MYC NTRK3 NKX2-1 PIK3CA MST1R PAX5 NBN
Column: mmc1.docx-0-Supplementary_Table_S1_Genes_and_Pathways_explored_for_mutations_and_prognostic_effects_Genes_A_pathways_B_list_of_FoundationOne_-based_Test_T7_genes_C_7

Genes (41): PLCG2 NTRK1 PRSS1 RARA PRKDC POLD1 PIK3C3 QKI POLE PIK3C2B PTPN11 PNRC1 RAD51C PTCH1 RAD51 PPARG PIK3CG RAD52 PPP2R1A PRKAR1A RANBP2 PIK3R1 PIK3R2 PHLPP2 RAD50 PMS2 PTEN PRDM1 PTCH2 PIK3CA PDGFRA PIK3C2G PIK3CB PRSS8 PRKCI RAD54L NTRK2 PTPRD RAC1 RAF1 PREX2
Column: mmc1.docx-0-Supplementary_Table_S1_Genes_and_Pathways_explored_for_mutations_and_prognostic_effects_Genes_A_pathways_B_list_of_FoundationOne_-based_Test_T7_genes_C_8

Genes (43): SLIT2 RB1 SOX10 SMAD4 SDHA SETD2 SDHC RPA1 SMARCA4 RET SMARCD1 SPEN REL STAG2 SMAD2 SNCAIP RICTOR RNF43 SPTA1 RBM10 SOCS1 SRC RAF1 SUFU RARA STAT4 SDHB SOX2 RPTOR SMO RUNX1 SMARCB1 STK11 SPOP SH2B3 SF3B1 SMAD3 RUNX1T1 PIK3CA ROS1 SDHD SOX9 STAT3
Column: mmc1.docx-0-Supplementary_Table_S1_Genes_and_Pathways_explored_for_mutations_and_prognostic_effects_Genes_A_pathways_B_list_of_FoundationOne_-based_Test_T7_genes_C_9

Genes (37): ZBTB2 TRRAP TEK TSC1 TNF CCN6 TGFBR2 U2AF1 TOP1 TNFRSF14 PIK3CA SYK TYRO3 TIPARP TNKS2 XPO1 WT1 TNKS ZNF703 TBX3 TP53BP1 TSHR TAF1 XRCC2 TMPRSS2 RSPO2 ZNF217 ZNRF3 ROS1 XRCC3 VEGFA VHL TOP2A TNFAIP3 TET2 TP53 TSC2
Column: mmc1.docx-0-Supplementary_Table_S1_Genes_and_Pathways_explored_for_mutations_and_prognostic_effects_Genes_A_pathways_B_list_of_FoundationOne_-based_Test_T7_genes_C_10

Paper: PMC12593204
